Gene lists read by software from the paper's tables and supplementary files (Rummagene). Names were converted to human gene symbols, whatever the organism studied; row order is not kept.

Genes (183): ACE2 ANPEP AP3B1 ARF1 ARFRP1 ATF4 ATF6 ATG14 ATG9A ATP1A1 ATP6AP1 ATP6V1A ATP6V1B2 B3GALT6 BAG6 BAX BCKDK BCL2 BCL2L1 BECN1 BID BRD2 BRD4 BST2 BTF3 BZW2 CASP3 CASP7 CASP8 CASP9 CCZ1 CCZ1B CDK6 CHD7 CHEK2 CHMP4B CKM CNBP COG5 COG6 COPB1 COPB2 COQ8B CTSB CTSL CUL2 CWC27 CYB5B DDX1 DHX33 DPP4 EEF1A1 EIF2AK2 EIF2AK3 EIF3F EIF4B EIF4E2 EIF4H ELOB ELOC EMC2 EMC4 ERN1 EXOC2 EXOC8 EXOSC8 F2RL1 FURIN FYCO1 G3BP1 G3BP2 GBF1 GET3 GOLGA7 GPHRA GPHRB HDAC2 IFIH1 IFITM1 IFITM2 IFITM3 IFNAR1 IFNAR2 IRF3 IRF9 ISG15 JAK1 KEAP1 KPNA2 LARP1 LDLR LY6E M6PR MAPK8 MARK2 MARK3 MBTPS2 MDN1 MEPCE MFSD12 MIB1 MOV10 MYD88 NAE1 NBAS NDFIP2 NFKBIA NLRX1 NRIP1 PABPC1 PALS1 PCBP1 PCBP2 POLR2B PPIA PPIG PPIH PRKCI RAB7A RAE1 RB1CC1 RBX1 RELA RELB RIGI RIPK1 RMC1 RNF41 RSL24D1 RTN4 SCAP SCARB1 SEC62 SGTA SHFL SIGMAR1 SIRT1 SKIC2 SKIC3 SKIC8 SLC35B2 SMAD3 SMOC1 SPNS1 SREBF1 SREBF2 SRP54 STAT1 STAT2 STK16 STX5 TBCB TBK1 TBKBP1 TICAM1 TLE1 TLE3 TLR3 TMEM106B TMEM41B TMEM97 TMPRSS2 TOLLIP TOM1 TRIM59 TRMT1 TYK2 TYRO3 UPF1 USO1 UVRAG VAC14 VCP VMP1 VPS11 VPS16 VPS33A VPS39 XBP1 YKT6 ZCRB1 ZDHHC5 ZYG11B
Column: 41467_2023_41788_MOESM4_ESM.xlsx-library-target_gene; 41467_2023_41788_MOESM4_ESM.xlsx-host_factor_metadata-gene_name
Caption: immune response. Overall, we designed and cloned a library containing 239 elements, of which **1**  Supplementary Dataset 1

Genes (17): BAG6 COQ8B EIF2AK2 EIF2AK3 ELOB ELOC ERN1 GET3 IFIH1 MAPK8 PABPC1 PALS1 RB1CC1 RIGI RMC1 TICAM1 ZCRB1
Column: 41467_2023_41788_MOESM4_ESM.xlsx-host_factor_metadata-gene_name_synonym
Caption: immune response. Overall, we designed and cloned a library containing 239 elements, of which **1**  Supplementary Dataset 1

Paper: PMC10558542
